Paper: PMC6794883 (part 2 of 2)
Source: Rummagene, which extracts columns of genes from supplementary tables. Genes are given as human symbols even where the study used another organism, and not in the table's order.

Column: 12864_2019_6116_MOESM2_ESM.xlsx-IMPre_VS_AbPre-gene_name
Caption: we examined the expression level of genes in preadipocytes and adipocytes. A total of **2**  Additional file 2: Table S2. DEMs among four groups
Genes (1892): A4GALT AASS ABCA1 ABCC3 ABCC9 ABCE1 ABCG2 ABHD12 ABHD6 ABI3BP ABR ABRAXAS1 ACACB ACAP3 ACBD7 ACE ACE2 ACKR3 ACKR4 ACO1 ACO2 ACOD1 ACOT13 ACOX2 ACP5 ACSBG2 ACSF2 ACSL5 ACTC1 ACTN1 ACVR1 ACVR1B ACVR1C ACVR2A ACVRL1 ADA ADAM22 ADAMTS1 ADAMTS13 ADAMTS14 ADAMTS15 ADAMTS18 ADAMTS19 ADAMTS20 ADAMTS5 ADAMTS9 ADAMTSL2 ADAMTSL3 ADAP2 ADCY2 ADCY5 ADCY7 ADGRD1 ADGRD2 ADGRG1 ADGRG2 ADGRG6 ADGRL4 ADIPOR1 ADK ADM ADRA2C ADRB2 ADRM1 ADSS1 AEBP1 AFAP1 AFAP1L2 AFDN AFTPH AGTPBP1 AGTR1 AGTR2 AGTRAP AGXT2 AHCY AHCYL1 AHDC1 AIFM1 AIG1 AK2 AK4 AK9 AKAP12 AKAP5 AKR1D1 AKT3 ALDH1A1 ALDH1A3 ALDH5A1 ALDH6A1 ALOX5AP ALPK1 ALPK3 ALS2CL AMER3 ANGPT4 ANGPTL7 ANK3 ANKFN1 ANKRD1 ANKRD12 ANKRD13B ANKRD28 ANKS1A ANKS1B ANKS3 ANO1 ANO2 ANOS1 ANXA2 ANXA5 ANXA6 AOAH AP1S3 APBB1IP APBB2 APC APC2 APCDD1 APCDD1L APOA1 APOLD1 AQP3 ARAP2 ARAP3 ARFGEF3 ARHGAP15 ARHGAP18 ARHGAP20 ARHGAP25 ARHGAP32 ARHGAP40 ARHGAP45 ARHGDIG ARHGEF11 ARHGEF26 ARHGEF39 ARHGEF4 ARHGEF6 ARHGEF9 ARL6IP5 ARMH3 ART4 ARVCF ASAH1 ASIC1 ASMTL ASPA ASPN ASXL3 ATIC ATP10A ATP10D ATP1B1 ATP2B1 ATP2B2 ATP2C2 ATP5F1B ATP5F1C ATP6AP1 ATP6AP2 ATP6V0D2 ATP6V1A ATP6V1C2 ATP6V1G3 ATP8A1 ATP9A ATR ATXN7 AUH AURKA B4GALNT3 B4GALT6 BAMBI BANK1 BATF3 BAZ1B BCAN BCKDHB BCL2 BCO1 BDKRB1 BDNF BEAN1 BHLHE40 BIRC5 BLK BLM BLMH BLNK BLOC1S2 BLVRA BMP2 BMP5 BMPER BMPR1B BMPR2 BNC1 BNIP3 BOC BOK BPTF BRCA2 BRD10 BRINP3 BSDC1 BSG BTBD6 BTG2 BTK C10orf71 C12orf75 C17orf58 C1QA C1QB C1QC C1QTNF12 C1QTNF2 C1QTNF4 C1QTNF6 C1S C1orf198 C2orf69 C3 C3AR1 C4orf33 CA2 CA4 CACFD1 CACNA1B CACNA1E CACNA1G CACNA2D1 CACNA2D2 CACUL1 CADM1 CALCR CALD1 CALR CAMK1G CAMK4 CAP2 CAPN13 CAPN3 CAPN6 CAPZA2 CARD11 CARMIL1 CASP2 CASQ2 CASS4 CASTOR1 CASZ1 CAT CAVIN4 CBFB CBX2 CCDC102B CCDC125 CCDC177 CCDC186 CCDC32 CCDC80 CCDC92 CCL4 CCL5 CCN2 CCN4 CCN5 CCND1 CCND3 CCNE2 CCNG1 CCR5 CCR7 CCSER2 CCT2 CCT4 CCT8 CD180 CD274 CD47 CD74 CD83 CD9 CDC20 CDC42BPB CDC42EP1 CDC42EP3 CDC42EP4 CDCA7 CDH11 CDH13 CDH15 CDH2 CDH20 CDH6 CDH7 CDHR3 CDK1 CDK15 CDK18 CDK2 CDKL1 CDKL2 CDKL5 CDKN1A CDKN2A CDT1 CEBPB CELF2 CELF5 CEMIP CEP135 CEP192 CEP85L CEP95 CFAP100 CFAP97D1 CHAC1 CHAC2 CHAD CHADL CHDH CHGA CHIA CHL1 CHRDL1 CHST11 CHST13 CHST9 CHSY1 CIAPIN1 CIDEA CILP CISD1 CKAP4 CKB CLCF1 CLCN5 CLEC3A CLIC3 CLIC4 CLIP1 CLIP2 CLSPN CLSTN1 CLSTN3 CLTA CLTCL1 CLVS2 CMIP CMKLR2 CNDP2 CNGB1 CNIH3 CNKSR2 CNN1 CNOT2 CNR1 CNTN1 CNTN4 CNTNAP1 COBLL1 COG1 COL10A1 COL12A1 COL15A1 COL18A1 COL21A1 COL27A1 COL3A1 COL4A1 COL4A2 COL4A5 COL4A6 COL5A1 COL5A2 COL8A1 COL8A2 COLEC10 COLEC12 COLGALT2 COMP COMT COPG1 CORO1C CORO2B COXFA4 COXFA4L3 CPAMD8 CPLX1 CPM CPNE2 CPXM1 CREB3L2 CREB5 CRHR2 CRIM1 CRIP2 CRISPLD1 CRISPLD2 CRLF1 CRTAC1 CRTAP CS CSF1R CSF3 CSF3R CSGALNACT1 CSMD1 CSPG4 CSRP1 CSRP2 CST7 CSTA CTC1 CTDSPL2 CTNNAL1 CTPS1 CTSB CTSC CTSS CTTNBP2 CXCL14 CXCL8 CYB561A3 CYB5A CYBB CYBRD1 CYFIP2 CYGB CYP24A1 CYP51A1 CYP7B1 DACT2 DAPP1 DAW1 DBN1 DBX1 DCAKD DCDC2 DCLK1 DCLK3 DCT DCTD DCX DDAH1 DDOST DDX27 DENND2D DENND4A DENND5A DEPTOR DERL2 DGKA DGKB DGKD DHRS3 DIPK1C DKK2 DLG1 DLG3 DLGAP1 DLGAP4 DLGAP5 DLL1 DLL4 DLX5 DLX6 DMAP1 DMD DMGDH DMRT2 DMTN DNAH1 DNAH3 DNAJA2 DNAJA4 DNAJB4 DNASE1L2 DNASE2B DNER DNPEP DOCK2 DOCK3 DOK5 DOK7 DOP1A DPP4 DPT DPYD DPYSL2 DRAXIN DRG2 DSCC1 DSEL DSP DST DTL DTNBP1 DTX1 DTX3L DTYMK DUSP14 DUSP4 DUSP5 DUSP6 DUT EBF1 EBF3 EBP ECE2 ECRG4 EDEM2 EDEM3 EDN1 EDN2 EED EEF1A1 EEF2 EFCC1 EFNA5 EFNB1 EGFL6 EGFL7 EGFLAM EGR1 EHD4 EHF EIF2S1 EIF3H EIF4E2 EIF5 EIF5A2 EIF5B ELF3 ELFN1 ELOVL4 EML4 EMP1 ENDOD1 ENOX1 ENPP3 ENPP6 ENTPD4 EPAS1 EPB41 EPB41L3 EPB41L5 EPCAM EPHA1 EPHA2 EPHA3 EPHA4 EPHA6 EPSTI1 ERAP1 ERCC6L ERG ERGIC3 ESYT2 ETV1 ETV4 ETV5 ETV6 EXOC6 EYA2 F10 F13A1 F5 F7 F8 FABP3 FABP5 FAH FAM107A FAM114A1 FAM131B FAM184A FAM20A FAM78A FANCL FAP FARP1 FASN FAT1 FAT2 FAT3 FBLN1 FBN2 FBP1 FBP2 FBXL13 FBXO25 FERMT1 FERMT2 FES FEZ1 FGD6 FGFBP1 FGFR3 FHDC1 FHIP1B FHL1 FHL3 FHOD3 FICD FJX1 FKBP10 FKBP6 FKBP9 FLT1 FLT4 FLVCR2 FMO3 FN1 FNDC1 FNDC3B FNDC5 FNIP1 FOCAD FOLH1 FOS FOXA1 FOXF1 FOXG1 FOXI1 FOXO3 FOXP1 FOXP4 FRMD1 FRMPD4 FRY FRZB FSTL3 FTH1 FYB1 FZD3 FZD7 FZD8 FZD9 GAB3 GABRA2 GABRA4 GABRG1 GAL3ST1 GALC GALNT14 GALNT15 GALNT16 GALNT17 GALNT6 GART GAS2L1 GASK1A GATA2 GATA5 GCNT2 GCNT7 GCSH GDF6 GDPD1 GEM GFPT1 GFPT2 GFRA1 GGT5 GINS1 GIT1 GJB1 GJC1 GJC2 GLI2 GLI3 GLIS2 GLRX GLT8D2 GLUL GMIP GNAO1 GNB1L GOLGA4 GOT1 GPAT2 GPC4 GPC5 GPC6 GPN3 GPNMB GPR132 GPR146 GPR149 GPR34 GPR37L1 GPR65 GPR68 GPRC5B GPRC5C GPS1 GPX3 GRAMD1B GREB1 GREB1L GREM1 GREM2 GRHL2 GRIA1 GRIA2 GRIA3 GRIA4 GRK5 GRM3 GRM4 GSG1 GSTK1 GTF2H5 GTPBP1 GUCY1A1 GUK1 GUSB H1-10 HACD2 HACD4 HADHB HAO2 HBEGF HCLS1 HDAC8 HDAC9 HDC HEBP1 HECW2 HELLS HEY1 HEY2 HIC2 HIF1A HIP1 HIVEP3 HMBS HMCN1 HMGA2 HMGB1 HMGN2 HMOX1 HMX1 HNMT HNRNPA3 HNRNPH1 HOMER1 HOXA10 HOXA11 HOXB9 HOXC10 HOXC8 HPCAL1 HPF1 HPGD HPRT1 HPS1 HPSE HRH2 HRH4 HS3ST1 HSD17B7 HSDL2 HSP90AA1 HSP90AB1 HSPA12A HSPB1 HSPB7 HSPB8 HTR1A HTR2A HTR2B HTR2C HTR4 HTRA1 HVCN1 HYCC1 ID4 IDH1 IDH3A IFI30 IFNAR1 IGDCC3 IGSF10 IGSF3 IGSF6 IKBIP IKZF1 IL13RA1 IL13RA2 IL15 IL16 IL17REL IL1R2 IL1RN IL20RA IL21R IL2RB IL2RG IL6R IL7R ILDR2 IMPA2 INHBA INKA1 INPP5D INPPL1 IPCEF1 IPO11 IQSEC3 IRAG1 IRF5 IRX2 ITFG1 ITGA11 ITGA3 ITGA4 ITGA6 ITGA9 ITGAV ITGB1BP2 ITGB2 ITGB5 ITGBL1 JAG2 JCAD JCHAIN JKAMP JMY JUP KANK1 KAT14 KATNB1 KCNA2 KCNA3 KCNAB1 KCNAB2 KCNE4 KCNG1 KCNJ15 KCNJ2 KCNK1 KCNK13 KCNK15 KCNK16 KCNK17 KCNK3 KCNK5 KCNQ3 KCNQ4 KCNQ5 KCTD12 KCTD16 KHDRBS2 KHDRBS3 KIAA0232 KIAA0408 KIAA1958 KIF11 KIF15 KIF1A KIF20A KIF21A KIF24 KIF26B KIF5C KIF6 KIFC3 KIT KLF4 KLHDC8B KLHL15 KLHL26 KLHL6 KNTC1 KRT18 KRT19 KYAT3 LACTB2 LAMA2 LAMA4 LAMB1 LAMB2 LAMP1 LAP3 LAPTM5 LARGE1 LBH LCLAT1 LCP1 LCP2 LCT LDB2 LDLRAD4 LEFTY2 LGALS1 LGALS8 LGMN LGR5 LHX6 LIF LIMCH1 LINGO1 LIPG LITAF LMBR1L LMCD1 LMNB1 LMO2 LMO7 LMOD1 LMTK1 LMX1B LNX1 LOX LOXL2 LPAR1 LPAR5 LPCAT3 LRBA LRCH2 LRFN3 LRG1 LRP12 LRP1B LRP4 LRRC15 LRRC17 LRRC32 LRRC3B LRRC40 LRRC75A LRRC8B LRRC8C LRRTM4 LSAMP LSP1 LTBP1 LTBP2 LUZP2 LVRN LY86 LY96 LYN LYZ LZIC LZTS1 LZTS3 MACF1 MAD2L2 MAF MAFA MAFB MAFK MAGI1 MAGI3 MAN1A1 MAOA MAOB MAP1LC3C MAP3K4 MAP3K8 MAPRE2 MARCKSL1 MARCO MAST2 MAST4 MAT1A MATK MATN3 MBD3 MBNL2 MCAM MCF2L MCF2L2 MCM2 MCM3 MCM5 MCOLN2 MCRS1 MDM2 ME3 MECR MED12L MEGF10 MELK MEOX2 MERTK METRNL METTL9 MEX3B MFAP2 MFAP5 MFNG MFSD6 MGAT5B MGST1 MGST2 MICAL2 MICALL1 MID1 MID2 MIPOL1 MIS12 MKX MLANA MLKL MLXIPL MMEL1 MMP2 MMP23B MMP27 MMP28 MMRN1 MMS22L MNX1 MOB2 MOCOS MPEG1 MPHOSPH6 MPP1 MPRIP MPZL2 MRM1 MRPL1 MRPL12 MRPL37 MRPS7 MRRF MSC MSMB MSN MSRB1 MSRB3 MST1 MSX1 MTFR1L MTMR11 MTMR3 MTX2 MVD MXRA5 MXRA7 MXRA8 MYBBP1A MYBPC3 MYCBP2 MYCN MYD88 MYH10 MYH13 MYH15 MYL6 MYLK MYLK3 MYO18A MYO1B MYO1D MYO1E MYO1F MYO1G MYO6 MYO9B MYOD1 MYOM1 MYOM2 MYPN MYRF NAALADL2 NANOS1 NAV3 NBEAL1 NCALD NCAPD2 NCF1 NCF2 NCKAP1L NCOA4 NCS1 NDC1 NDRG4 NEDD4 NEDD9 NEK7 NELL2 NENF NEU3 NEURL1B NEXN NF1 NFASC NFATC2 NFATC3 NFIL3 NFKBIA NFKBIZ NGEF NHERF1 NHSL3 NIBAN2 NICOL1 NINJ1 NINJ2 NIP7 NIPSNAP2 NIT1 NKD1 NLRC5 NMB NMRK1 NMT1 NNT NOAZFP NOG NOTCH1 NOX1 NOX3 NOX4 NPAS3 NPC2 NPL NPM1 NPR2 NPR3 NPY2R NR2F2 NR4A1 NR4A3 NR5A2 NRDE2 NRXN1 NSFL1C NT5DC1 NTAN1 NTF3 NTM NTN1 NTN3 NTN4 NTNG2 NTRK3 NUAK1 NUAK2 NUCB2 NUGGC NUP210 NUSAP1 OAF OCA2 OCIAD1 ODAD2 OGN OLFM3 OLFML1 ONECUT1 OPN3 OSBPL3 OSBPL6 OSGIN1 OSR1 OTOA OXNAD1 OXTR P2RX4 P2RY12 P2RY13 P2RY14 P2RY2 P2RY4 P2RY6 P2RY8 P3H2 P4HB PABPC1 PACC1 PAG1 PALB2 PALM PALM2AKAP2 PAMR1 PARD3B PARD6B PARP16 PARVB PATL2 PATZ1 PAWR PBK PCBD1 PCBP4 PCCA PCCB PCDH12 PCDH17 PCDH19 PCDH9 PCGF5 PCNA PCSK6 PCTP PDCD1LG2 PDE3A PDE4D PDGFRA PDGFRL PDK4 PDLIM1 PDLIM3 PDLIM5 PDLIM7 PDXK PDZRN3 PEAK1 PELI2 PEPD PER2 PFKFB3 PFKFB4 PGAP2 PGF PGGHG PGM5 PGR PHACTR1 PHACTR2 PHEX PHF19 PHF20L1 PHKG1 PHLDA2 PHLDB1 PHOSPHO1 PHYHD1 PI15 PI4KA PI4KB PIEZO2 PIGX PIK3AP1 PIK3C2A PIK3R5 PIK3R6 PIKFYVE PIM1 PIM3 PKD1 PKIB PKP2 PLA1A PLA2R1 PLBD1 PLCG2 PLEKHA2 PLEKHA6 PLEKHA7 PLIN1 PLIN2 PLK1 PLK2 PLPP1 PLPP3 PLPP4 PLPP7 PLS1 PLS3 PLSCR5 PLXNA2 PLXNA4 PLXNC1 PMAIP1 PMEL PMEPA1 PMPCB POC1A POC1B POFUT1 POFUT3 POLE2 POLQ POMGNT1 POMT1 POU2AF1 POU3F3 PPARGC1B PPDPFL PPEF1 PPFIA1 PPFIA2 PPFIBP1 PPFIBP2 PPIC PPIF PPIH PPIP5K1 PPM1E PPP1R3B PPP2R2B PRCP PRDM16 PRDM2 PRDX3 PRELID3A PRICKLE1 PRKAA2 PRKACB PRKAG1 PRKAG2 PRKAR1B PRKCB PRKCH PRKCQ PRKCZ PRLH PRNP PROSER2 PRPSAP1 PRPSAP2 PRSS12 PRTG PRXL2A PSD3 PSMC2 PSMC6 PSMD1 PSMD10 PSTPIP1 PSTPIP2 PTAFR PTCH1 PTGDR PTGDS PTGER4 PTGFRN PTK2 PTK2B PTN PTPN14 PTPN21 PTPN22 PTPN3 PTPN6 PTPRB PTPRC PTPRD PTPRE PTPRJ PTPRN2 PTPRQ PTPRU PTX3 PUM2 PVALB PXDNL PXN RAB17 RAB30 RAB32 RAB36 RAB37 RAB44 RABGAP1L RABGGTB RAC2 RACGAP1 RAD18 RAD50 RAD51 RAD54L RAI14 RALGAPA1 RALGPS1 RALYL RAMAC RAMP3 RAN RAP2B RAPGEF2 RAPGEF4 RAPGEF5 RARB RASGRF1 RASL11A RASL11B RASSF2 RASSF9 RBFOX1 RBM24 RBM47 RBP5 RCAN1 RCL1 RCSD1 RD3 RDM1 REM1 REPS2 RERG RERGL RFC2 RFC3 RFESD RFLNB RFTN2 RGCC RGS1 RGS11 RGS14 RGS18 RGS19 RGS20 RGS4 RGS5 RHOC RHOG RHPN2 RIBC2 RIMBP2 RIMS2 RIOX2 RIT1 RNF150 RNF180 RNF182 RNF220 RNF43 RNF44 RNLS ROCK2 ROGDI RORA RORB RPE65 RPL13 RPL28 RPL3 RPL4 RPS16 RPS3 RPS3A RPS4X RPS6KA3 RPS7 RRAD RRM1 RRM2 RRP12 RSPO4 RSU1 RTKN2 RTN4 RUBCNL RUNX1 RUSC2 RXFP2 RXFP3 RXRG S100A10 S100A13 S100A16 S100A6 S100A8 SACK1G SALL3 SAMD11 SAMD12 SAMSN1 SAP18 SAR1B SARM1 SATB1 SATB2 SAXO6 SBF2 SBSPON SCARA5 SCARF2 SCCPDH SCD SCD5 SCG2 SCIN SCN5A SCN8A SCPEP1 SCUBE1 SCUBE3 SCX SDC1 SDC2 SDC4 SDHB SDK2 SDSL SEC14L1 SELENOP SEMA3B SEMA3D SEMA5A SEMA5B SEMA6A SEMA7A SENP6 SERINC1 SERPINB1 SERPINB2 SERPINE2 SERPINF1 SERPINI1 SERTAD2 SERTAD4 SETBP1 SF3A1 SFMBT2 SFRP2 SFT2D1 SGCB SGCD SGMS2 SH2B2 SH3BP2 SH3BP4 SH3GLB1 SH3KBP1 SHC2 SHH SHISA2 SHISA4 SHISAL1 SHMT1 SHOX SHROOM2 SHROOM4 SIPA1L2 SIRAL1 SIRT6 SKI SKIC3 SLA SLC10A4 SLC11A1 SLC12A5 SLC13A5 SLC16A3 SLC16A7 SLC1A6 SLC23A2 SLC24A4 SLC25A25 SLC25A4 SLC26A3 SLC26A5 SLC27A1 SLC2A9 SLC31A1 SLC35A1 SLC35A3 SLC35E3 SLC36A4 SLC37A2 SLC37A3 SLC38A4 SLC38A6 SLC39A13 SLC39A8 SLC40A1 SLC41A2 SLC44A3 SLC44A5 SLC45A4 SLC46A2 SLC46A3 SLC48A1 SLC4A11 SLC4A8 SLC5A10 SLC60A1 SLC6A14 SLC6A2 SLC6A4 SLC6A6 SLC75A1 SLC7A2 SLC8B1 SLC9A2 SLC9A3 SLC9A7 SLC9A9 SLCO2B1 SLCO4A1 SLCO4C1 SLCO5A1 SLIT2 SLITRK2 SLMAP SMAD4 SMAD9 SMARCA2 SMC2 SMC5 SMG1 SMIM15 SMOC1 SMOC2 SMURF2 SNAI1 SNED1 SNTB1 SNX1 SNX10 SNX20 SNX27 SOAT1 SOBP SOCS2 SOD3 SORCS2 SORD SOX8 SP1 SP4 SPAG6 SPAG9 SPARC SPATA4 SPC25 SPCS2 SPG21 SPI1 SPINT1 SPIRE2 SPNS3 SPON2 SPRY3 SPRY4 SPTLC3 SRD5A2 SRD5A3 SRGAP3 SRGN SRI SRMS SRPX SRSF3 SSH2 SSR2 SSTR2 ST13 ST3GAL2 ST3GAL4 ST3GAL5 ST6GAL1 STAC STAT6 STEAP3 STEAP4 STIM1 STK10 STK17A STK17B STK38L STON2 STRADA STRIP2 STXBP1 SUCLG2 SULT1E1 SUN2 SUOX SUSD1 SVEP1 SVIL SYBU SYK SYNC SYNM SYT13 SYT9 TAAR1 TACC1 TAFA5 TAGAP TAGLN TAL1 TAP2 TASL TBC1D13 TBC1D5 TBC1D7 TBL3 TBX22 TBX4 TBX6 TBXAS1 TCEA2 TCF21 TCIRG1 TCP11L2 TCTN3 TDRD3 TEAD4 TELO2 TENM2 TENT5A TENT5C TERF1 TES TET3 TFAM TFEC TFPI TFPI2 TFRC TGFB1 TGFBI TGIF1 TGM4 THADA THBS1 THSD7A THSD7B THY1 TIGAR TIMM9 TIMP2 TIMP3 TINAGL1 TIRAP TKT TLR4 TLR5 TLR7 TMC3 TMCC2 TMEM108 TMEM123 TMEM150A TMEM154 TMEM171 TMEM178A TMEM196 TMEM200B TMEM200C TMEM215 TMEM258 TMEM26 TMEM268 TMEM37 TMEM47 TMEM50B TMEM59L TMEM61 TMEM63B TMEM70 TMEM97 TMPRSS4 TMTC2 TNC TNFAIP2 TNFAIP3 TNFAIP8 TNFRSF11B TNFRSF1A TNFRSF21 TNIK TNIP1 TNIP3 TNK2 TNRC6A TNS1 TOB1 TOP2A TOR3A TP53I11 TP53I3 TP53INP1 TPBGL TPCN2 TPM1 TPM2 TPM3 TRAF1 TRAF7 TRAIP TRAPPC12 TRIB1 TRIB2 TRIM36 TRIM45 TRIM71 TRMT10C TRMT9B TRPC1 TRPC4 TRPC6 TRPM1 TRPS1 TRUB1 TSC22D1 TSN TSPAN10 TSPAN13 TSPAN15 TSPAN2 TSPAN4 TSPAN8 TTC9 TTK TUBA1A TUBGCP6 TVP23A TWSG1 TYMS UBA3 UBASH3B UBE2J1 UBTD1 UCHL3 UGT8 UNC5C UPP1 UQCRC1 USP15 USP31 USP33 USP38 UTRN VASH2 VAV2 VCL VDAC2 VEGFA VEGFC VEGFD VEPH1 VOPP1 VPS13A VPS13D VPS35L VRTN VSNL1 VSTM4 VSTM5 VTCN1 VTN VWA1 VWC2L VWCE VWF WAPL WASF3 WASHC5 WDFY4 WDHD1 WDR1 WDR86 WEE1 WFDC1 WHAMM WIPF3 WIPI1 WNK4 WNT16 WNT2 WNT5A WNT5B WNT6 WT1 WWC2 WWC3 XDH XKR4 XPA XYLT1 YBX1 YBX3 YPEL2 ZBTB16 ZBTB37 ZCCHC4 ZER1 ZFP36L2 ZFPM2 ZHX3 ZNF385D ZNF423 ZNF639 ZNF827

Column: 12864_2019_6116_MOESM2_ESM.xlsx-IMAd_VS_AbAd-gene_name
Caption: we examined the expression level of genes in preadipocytes and adipocytes. A total of **2**  Additional file 2: Table S2. DEMs among four groups
Genes (1642): A4GALT AACS AASS ABCA5 ABCC5 ABCC6 ABHD12 ABHD14B ABHD3 ABI2 ACACB ACAD8 ACKR3 ACOD1 ACSBG2 ACSL1 ACSS2 ACSS3 ACTB ACTC1 ACTG1 ACTL6A ACTN1 ACTN2 ACTN4 ACVR1 ACVR1C ADA ADAM23 ADAM9 ADAMTS1 ADAMTS10 ADAMTS14 ADAMTS15 ADAMTS17 ADAMTS18 ADAMTS2 ADAMTS3 ADAMTS5 ADAMTSL2 ADARB1 ADCY7 ADGRA2 ADGRD1 ADGRG1 ADGRG6 ADH5 ADIPOQ ADM ADORA1 ADORA2B ADRA1B ADRB2 ADRM1 ADSS2 AFAP1 AFAP1L2 AFDN AGPAT2 AGTPBP1 AGTR1 AGTR2 AIFM3 AJM1 AK4 AKAP12 ALAS1 ALCAM ALDH1L2 ALDOC ALG12 ALPK1 AMPD1 ANGPTL1 ANK3 ANKFN1 ANKRD1 ANKRD29 ANKRD9 ANKS1A ANO5 ANOS1 ANTXR1 ANTXR2 ANXA11 ANXA6 AP1S2 AP3S1 APCDD1L APOA1 APOD APOLD1 APPL2 AQP9 ARAP2 ARFGEF3 ARHGAP20 ARHGAP21 ARHGAP24 ARHGAP25 ARHGAP32 ARHGEF10 ARHGEF11 ARL15 ARL4A ARL6IP5 ARMH3 ARPC1A ARPC2 ARPP21 ARRDC2 ARSI ART4 ARVCF ASB2 ASB5 ASB9 ASMTL ASNS ASPG ASPM ASPN ATAD1 ATF3 ATG4A ATIC ATOH8 ATP10A ATP1B1 ATP2A2 ATP2B1 ATP2B2 ATP2B4 ATP5F1C ATP5F1D ATP6V0A1 ATP6V0D2 ATP6V1D ATP8A1 ATRNL1 AUH AURKA AUTS2 AXIN2 B3GNT5 B3GNT9 BAG3 BANP BAZ1B BAZ2A BCAS3 BCAT1 BCKDHB BCLAF1 BDH1 BEAN1 BHLHE40 BMAL1 BMF BMP4 BMPER BMPR1A BNC1 BNC2 BRCA2 BRD1 BRD10 BSG BST1 BTBD6 BTG2 BUB1 BUB1B BZW2 C10orf71 C11orf87 C11orf96 C12orf57 C12orf75 C1QTNF12 C1QTNF2 C1QTNF8 C1S C3 C6 C6orf89 CA12 CA2 CA9 CACFD1 CACNA1B CACNA1E CACNA1H CACNA2D2 CADM1 CALD1 CAMK1D CAMKK1 CAMSAP2 CAPN6 CARMIL1 CASP3 CASQ2 CASZ1 CAV1 CAVIN1 CAVIN4 CBFA2T3 CBFB CC2D2A CCDC134 CCDC171 CCDC177 CCDC3 CCDC32 CCDC80 CCDC93 CCK CCL20 CCL4 CCN1 CCN2 CCN4 CCNA2 CCNB2 CCNL1 CCT4 CCT8 CD109 CD151 CD247 CDC20 CDCA3 CDCA4 CDH11 CDH13 CDH2 CDH5 CDHR3 CDIN1 CDK1 CDK15 CDK5RAP2 CDKL2 CDR2 CELF2 CEMIP CENPF CENPI CENPL CENPW CEP55 CERS3 CERS6 CETP CFAP251 CFAP300 CHAC1 CHAD CHCHD6 CHCHD7 CHGA CHL1 CHMP4C CHP1 CHRDL2 CHRM4 CHRNA1 CHST11 CHST13 CIAPIN1 CIB1 CIDEA CILP CIRBP CISD1 CIT CITED2 CKAP4 CKB CKS2 CLCF1 CLCN7 CLDN5 CLEC3A CLIC4 CLIP2 CLMP CLSTN1 CLTA CLU CLVS2 CMKLR1 CNBP CNGB1 CNN3 CNTN2 CNTN4 COBL COCH COG7 COL12A1 COL15A1 COL18A1 COL21A1 COL23A1 COL3A1 COL4A5 COL4A6 COL6A1 COL6A2 COL6A3 COLEC10 COLEC11 COLEC12 COMMD2 COMP COPS7A COQ9 CORO1C CORO2A CORO6 COXFA4L3 CPAMD8 CPB1 CPM CPNE1 CPNE7 CPSF3 CPT1A CPXM1 CPXM2 CPZ CREB5 CREBBP CREG1 CRIP2 CRISPLD1 CRISPLD2 CRLF1 CRLF3 CRNKL1 CRTAP CRYZL1 CSGALNACT1 CSMD2 CSPG4 CSRNP3 CSRP2 CTBP1 CTDSP1 CTNNB1 CTNNBL1 CTTNBP2 CXCL12 CXCL14 CYB5R3 CYFIP2 CYGB CYP20A1 CYP24A1 CYP26C1 CYP51A1 CYSLTR1 CYTL1 DAAM2 DAPK1 DCBLD1 DCBLD2 DCDC2 DCN DCT DCTN1 DDIT4 DDX27 DEDD DENND3 DENND4A DENND5A DEPDC1B DEPDC5 DEPTOR DES DGCR2 DHCR24 DHCR7 DHRS3 DHRS9 DIAPH3 DIO2 DIPK1B DLC1 DLG1 DLG5 DLGAP3 DLGAP4 DLGAP5 DLL4 DMD DMTN DMXL1 DNA2 DNAH3 DNAH5 DNAJA2 DNAJB9 DNER DNM1 DNMT3A DOCK2 DOK7 DPP4 DPY19L3 DPYD DPYSL2 DSEL DTNA DTX3L DUSP1 DUSP4 DUSP5 DUSP6 DVL3 DYNC1H1 DYNC1I1 DYNLL1 E2F1 EBF1 EBF3 ECE2 ECHDC2 ECRG4 EDEM1 EDEM2 EDN2 EEF1A1 EEF1A2 EEF2 EFCAB14 EFHD1 EFNA5 EFNB1 EGFL7 EGFLAM EGFR EGLN3 EHMT1 EIF1AY EIF2A EIF2AK3 EIF5 EIF5A2 ELF3 ELFN1 ELFN2 ELOVL6 EMC7 EML4 EMP2 ENC1 ENO1 ENO2 ENOX1 ENPP4 ENPP6 ENTPD2 ENTPD3 ENTPD4 EPB41L1 EPB41L3 EPB41L4A EPHA2 EPHA4 EPHA8 ERAP1 ERCC6L ERI1 ERLEC1 ERN1 ERO1A ERP29 ESPL1 ETS1 ETV3 ETV4 EVL EXO1 EXOC6 EXT2 EYA2 EYA4 EZR F13A1 F5 FABP3 FAF2 FAM110A FAM114A1 FAM13B FAM177A1 FAM20A FAM20C FAM43A FAM81A FANCA FANCF FASN FAT4 FAU FBLN5 FBLN7 FBN2 FBXO30 FDFT1 FER1L6 FERMT2 FGF10 FGF9 FGFR2 FGGY FGL1 FHIP1A FHL1 FHOD3 FIBIN FILIP1L FKBP10 FLI1 FLNB FLT1 FMN1 FMO3 FMOD FN1 FNBP1 FNIP1 FNIP2 FOCAD FOXG1 FOXN2 FOXN3 FOXO3 FOXP1 FOXP4 FREM2 FRMD1 FRMD4A FRY FSTL3 FXR1 FZD1 FZD2 FZD4 FZD5 FZD7 G0S2 G6PC1 GAB3 GABARAPL1 GABBR2 GALC GALNT15 GAPDH GAREM1 GAS2L3 GBA2 GBE1 GCG GCH1 GCNT2 GCSH GDI2 GFOD1 GFPT1 GGA1 GGT5 GHITM GIT1 GJC2 GLA GLI2 GLI3 GLOD4 GLP2R GLT8D1 GLT8D2 GMPPB GNB5 GNE GNPNAT1 GOLGA4 GOLT1B GORASP2 GPC3 GPC4 GPI GPM6B GPN3 GPNMB GPR137B GPR137C GPR146 GPR68 GPRC5B GPRC5C GPT2 GPX3 GRAMD1B GREB1 GREM1 GRHL1 GRIA1 GRID1 GRIN2A GRK5 GSG1L2 GSTK1 GTF2E2 GTSE1 GYS2 H1-10 HACD2 HAPLN3 HAS2 HAS3 HBEGF HECW1 HENMT1 HEPH HERC4 HERPUD1 HEXA HEY1 HEY2 HIBADH HIF1A HK1 HK2 HKDC1 HLCS HMGCR HMGN1 HMMR HNRNPD HNRNPM HOXA10 HOXA11 HOXC10 HOXC8 HOXD10 HOXD8 HPCA HPGD HPGDS HPRT1 HPX HS1BP3 HSD17B7 HSF5 HSPA8 HSPB7 HTR1A HTR2A HTR7 HVCN1 IARS1 ICA1 ID4 IDH1 IFI30 IFT20 IGF1 IGF2BP3 IGFALS IGSF10 IKBIP IL12B IL13RA2 IL1R2 IL21R IL6 IMPA2 INHBA INKA1 INPP4A INSC INSIG1 INSR INTS6 IPO11 IQSEC3 IRAK2 ITFG1 ITGA3 ITGA6 ITK ITPR1 ITPRID2 ITPRIP IVD JMJD1C KANK1 KANK4 KAT14 KAT6B KATNB1 KCNE4 KCNG1 KCNK2 KCNN1 KCNQ5 KCTD12 KDELR3 KDM3B KHDRBS2 KIAA0040 KIAA0232 KIAA0513 KIAA1328 KIAA1958 KICS2 KIF11 KIF14 KIF18B KIF1A KIF20A KIF21A KIF23 KIF26B KIF2C KIF5C KIFC1 KLF15 KLF4 KLF9 KLHL29 KLHL31 KLHL38 KLHL42 KMT5A KNG1 KPNA2 KREMEN1 KRTCAP2 KYAT3 L3MBTL1 LAMB3 LAMC1 LAMP1 LAMP5 LANCL1 LAPTM5 LARP4B LCAT LCK LDB2 LDLRAD4 LEPROT LGALS1 LGALS3 LGI3 LGMN LHFPL6 LHX8 LIF LIMCH1 LIMD2 LINGO1 LIPG LMAN1 LMBR1 LMBR1L LMCD1 LMTK1 LONRF2 LONRF3 LOX LOXL2 LPAR1 LPAR3 LRCH2 LRIG3 LRP12 LRRC14 LRRC15 LRRC2 LRRC32 LRRC57 LRRC74B LRRC8B LSAMP LSS LTBP2 LYSMD2 MAB21L1 MACF1 MAF MAFB MAGI3 MAML2 MAML3 MAN2B2 MAP2K6 MAP3K8 MAPK13 MAPK6 MAPRE2 MARCKS MARF1 MAT1A MBD3 MBNL2 MBNL3 MCC MCEE MCF2L2 MCU MDH1 ME1 ME3 MED12L MED13L MEGF10 MEIS1 MELK MERTK MET MEX3B MFAP3L MFAP5 MFSD2A MGAT3 MGLL MGMT MGP MGRN1 MGST1 MICAL2 MICALL1 MID1IP1 MIMS2 MIPOL1 MITF MLF2 MLLT6 MLPH MMD2 MME MMP11 MMP15 MMP23B MOXD1 MPZL2 MRPL1 MRPS25 MRPS26 MRPS31 MSH3 MSMO1 MSN MSRB3 MSX1 MTA3 MTFR1 MTFR1L MTFR2 MTHFD2 MVK MXRA5 MYB MYBL1 MYBL2 MYC MYCBP2 MYH10 MYL10 MYL6 MYLK MYLK2 MYMK MYO1C MYO1H MYO9A MYO9B MYOC MYOCD MYOD1 MYOG MYOM2 MYOZ2 MYPN MYRF NAMPT NAXD NBEAL1 NCAM1 NCAPG2 NCOA4 NCOR1 NCS1 NDC80 NDE1 NDP NDUFS3 NDUFS7 NDUFV2 NEGR1 NEK2 NEK6 NELL2 NEO1 NEXN NF1 NFATC1 NFIL3 NFKB1 NFKB2 NFKBIE NFKBIZ NHS NHSL1 NHSL2 NHSL3 NIBAN1 NICOL1 NID2 NINJ2 NIPAL4 NIPSNAP2 NKX3-2 NLGN3 NLN NMU NOCT NOVA1 NOX4 NPL NPM1 NPNT NPR2 NPR3 NPY NPY2R NR2F1 NR4A1 NR4A2 NRCAM NRN1 NRXN1 NSDHL NT5C3A NT5DC2 NTAN1 NTMT1 NTN4 NTNG2 NTRK3 NUF2 NUMB NUP37 NUP85 NUP93 NUSAP1 OAZ1 OIT3 OLFM1 OLFML1 OLFML2B OPHN1 ORAI2 ORMDL2 OSBPL3 OSBPL6 OSBPL9 OSER1 OSGIN1 OSR1 OSR2 OSTM1 OSTN OTOA P3H2 P3H4 P4HA1 P4HA2 P4HB PABPC1 PACS2 PACSIN1 PAG1 PAICS PAK1 PALD1 PALMD PAMR1 PANK3 PANX1 PAPLN PARP16 PARP9 PARVB PATZ1 PBK PBX3 PCCB PCDH9 PCOLCE2 PCSK1 PDCD1LG2 PDE4B PDGFD PDGFRA PDIA5 PDK4 PDLIM1 PDLIM3 PDLIM5 PDS5B PDZRN4 PEAR1 PEBP1 PFDN1 PFKFB3 PFKP PGAM1 PGF PGGHG PGM1 PGM3 PGP PHACTR4 PHAF1 PHEX PHF20 PHGDH PHKG1 PHOSPHO1 PHYHIPL PHYKPL PI4KB PIEZO2 PIK3R6 PIKFYVE PIP5K1B PISD PITPNM1 PITPNM3 PITX1 PITX2 PKD2L1 PKHD1 PKM PKP2 PLA2G15 PLA2G4A PLAC9 PLBD1 PLCD1 PLCXD1 PLK1 PLK3 PLOD2 PLPP3 PLPPR3 PLTP PLXNA2 PLXNA4 PLXND1 PMEL PNLDC1 POC1A PODN POFUT1 POGLUT3 POLB POLE2 POLR1A POMC PPA1 PPARGC1B PPDPFL PPEF1 PPIH PPP1CA PPP1R12A PPP1R13B PPP1R15B PPP1R21 PPP1R3B PPP1R3C PPP1R3E PPP2R2B PPP2R3A PPTC7 PRC1 PRDM11 PRDM4 PRDX4 PRELID1 PRELID3A PRELID3B PRIMA1 PRKACB PRKAG1 PRKAG2 PRKAR2B PRKD1 PRKDC PRKX PRLH PRLR PRNP PROK2 PROS1 PROSER2 PRPH2 PRPSAP1 PRPSAP2 PRR16 PRSS23 PRUNE2 PSMA3 PSMA7 PSMC3IP PSMC6 PSMD7 PTGDR PTGDS PTGER2 PTGER4 PTGS1 PTGS2 PTH1R PTN PTPN14 PTPN2 PTPN21 PTPN3 PTPRB PTPRQ PTPRS PTTG1IP PVALB PXDC1 QDPR RAB11FIP4 RAB17 RAB34 RAB39A RAB7A RABGGTB RACGAP1 RAD51B RALGAPA1 RAMP2 RAP2A RAPGEF2 RARA RARB RARS1 RARS2 RASD1 RASGRP3 RASSF3 RASSF5 RBFOX2 RBM14 RBP7 RC3H1 RCSD1 REM1 RERG RETREG1 RETSAT REXO2 RFC5 RFFL RGCC RGL1 RGS14 RGS19 RHNO1 RHOA RHOBTB3 RHOJ RHPN2 RIMS2 RIN3 RIPK1 RIT1 RMI2 RND2 RND3 RNF111 RNF13 RNF130 RNF149 RNF182 RNF19A RNF208 RNF24 RNF43 RNFT1 ROR1 ROR2 RPA3 RPL11 RPL3 RPL36 RPLP1 RPN1 RPRD2 RPS15 RPS16 RPS2 RPS29 RPS3A RPS6KA3 RPSA RPTOR RRAD RRM2 RRP12 RSBN1L RSPO4 RTN1 RUBCNL RUNX1T1 RWDD3 RXFP1 RYR2 SACK1B SAMD11 SAMD8 SAP130 SAP18 SAR1B SARM1 SATB1 SAXO1 SBDS SBF2 SBK1 SC5D SCARF2 SCD SCFD1 SCG2 SCG5 SCN1A SCN2A SCN4B SCN9A SCPEP1 SCRN3 SCX SDC1 SDC2 SDC4 SDF2L1 SDHB SDK1 SDK2 SEC14L1 SEC16B SEC24A SEC24D SEC61B SELENOK SELENOM SELENOP SELENOW SEMA4B SEMA6A SERP1 SERPINE2 SERPINF1 SERPINF2 SERPINI1 SETBP1 SF3A1 SFPQ SFRP1 SFRP2 SFRP4 SFT2D1 SGCD SGK1 SGMS2 SH3BGRL3 SH3BP2 SH3PXD2A SH3RF1 SHCBP1 SHISA2 SHMT1 SHOX SHROOM2 SIK3 SINHCAF SIRT1 SKA3 SKAP2 SKI SLA SLAIN2 SLC10A4 SLC12A7 SLC16A3 SLC16A6 SLC16A7 SLC18B1 SLC1A4 SLC1A6 SLC22A5 SLC25A19 SLC25A22 SLC25A29 SLC25A43 SLC25A47 SLC26A3 SLC2A12 SLC2A5 SLC30A7 SLC30A8 SLC31A1 SLC35E1 SLC35F2 SLC35F6 SLC37A1 SLC37A2 SLC37A3 SLC38A3 SLC39A10 SLC39A14 SLC39A8 SLC40A1 SLC41A1 SLC41A3 SLC44A5 SLC48A1 SLC4A10 SLC4A11 SLC4A7 SLC52A3 SLC5A10 SLC5A7 SLC6A17 SLC6A6 SLC75A1 SLC7A11 SLC7A3 SLC7A4 SLC7A5 SLC7A6 SLC9A9 SLCO1C1 SLCO2B1 SLCO4A1 SLIT2 SLITRK6 SLN SMARCA2 SMARCE1 SMC2 SMC5 SMIM5 SMOC1 SMOX SNAI1 SNAP91 SNCB SNORC SNTG1 SNX1 SNX19 SNX27 SNX9 SOAT1 SOCS3 SORCS1 SORCS2 SORD SOX5 SOX8 SP1 SPAG16 SPAG6 SPARC SPATA6 SPEN SPG11 SPI1 SPIRE2 SPON2 SPRED1 SPRY3 SPSB1 SPTAN1 SPTB SPTBN1 SPTY2D1 SQLE SQSTM1 SRBD1 SREBF1 SREBF2 SRGAP1 SRGAP3 SRM SRPK2 SRPX SRSF3 SRSF5 SRSF7 SRXN1 SSBP2 SSH2 SSU72 ST14 ST6GALNAC6 ST8SIA6 STAG1 STAG2 STAM2 STAR STARD4 STARD5 STAT5B STK32C STK38L STK4 STON2 STOX2 STS STXBP1 STXBP3 SUMF1 SUOX SUSD1 SUSD3 SUSD4 SVEP1 SVIL SYNC SYNE2 SYNJ2 SYNM SYNPO2 SYNPO2L SYNRG SYT11 TAB2 TACC3 TADA2A TAF8 TAGLN2 TAP2 TAPBPL TBC1D13 TBC1D4 TBC1D7 TBX1 TBX4 TBX5 TCF21 TCP1 TCTN3 TEAD4 TEC TEF TENM1 TENT5C TESMIN TFPI2 TGFBR2 TGIF2 TGM4 THBS1 THBS2 THNSL2 THOC2 THRB THSD7A TIMM21 TIMMDC1 TIMP3 TJP1 TLCD1 TLE1 TLR3 TLR4 TLR5 TMEM11 TMEM116 TMEM123 TMEM131 TMEM131L TMEM178A TMEM18 TMEM200B TMEM200C TMEM204 TMEM215 TMEM242 TMEM254 TMEM255A TMEM255B TMEM268 TMEM41A TMEM47 TMEM53 TMEM59L TMEM61 TNFAIP2 TNFAIP3 TNFAIP8 TNFRSF1A TNFRSF21 TNFSF10 TNFSF15 TNK2 TNKS TNNI1 TNNI2 TNRC18 TNRC6A TNRC6C TNS1 TNS3 TOP2A TOP3A TOR4A TPBG TPGS1 TPH1 TPM1 TPM2 TPRA1 TPT1 TPX2 TRAF7 TRAIP TRAK1 TRAPPC4 TRERF1 TRIB2 TRIM36 TRIP13 TRMT10C TSC2 TSC22D1 TSHZ1 TSPAN10 TSPAN12 TSPAN2 TTC28 TTC9 TTK TTLL7 TTYH3 TUBAL3 TULP4 TXNRD1 TXNRD3 U2SURP UAP1 UBA2 UBA3 UBA5 UBE2D3 UBE2F UBE2I UBXN2A UBXN4 UCK2 UFSP2 UGP2 UIMC1 ULK2 UMODL1 UNC13D UNC5D UPB1 UPP1 UPRT URB1 USB1 USP19 USP24 USP28 USP40 USP49 UTRN VAV3 VDAC2 VDR VEGFA VEGFC VIM VMP1 VSIG10 VSTM2B VSTM4 VTN VWA8 VWC2L WAPL WARS1 WASHC5 WDSUB1 WIPF3 WIPI1 WNT16 WNT5A WT1 WWC1 WWP1 XPA XPO6 XRCC5 YBX1 YBX3 YME1L1 YWHAQ YWHAZ ZC3H12C ZCCHC14 ZCCHC4 ZDHHC13 ZFAND6 ZFC3H1 ZFHX3 ZFYVE26 ZMYM4 ZMYND11 ZMYND8 ZNF362 ZNF423 ZNF462 ZNF608 ZPLD1

Column: 12864_2019_6116_MOESM6_ESM.xlsx-工作表1-Unnamed_1
Caption: Primers for the DEGs were designed using Primer3Plus online software (http://www.primer3plus.com/cgi-bin/dev/primer3plus.cgi) (Additional file **6**)  Additional file 6: Table S6. Primers used for qRT-PCR in this study
Genes (9): ACSBG2 APOA1 BMP4 CEBPA CPT1A FABP4 GAPDH INSIG1 PPARG
